Paper: PMC9102353
Gene lists read by software from the paper's tables and supplementary files (Rummagene). Names were converted to human gene symbols, whatever the organism studied; row order is not kept.

Column: 40478_2022_Article_1376.nxml--Gene_symbol
Caption: three membrane proteins in vertebrates that regulate surface GPI-anchored protein activity via this mechanism [**1**]  List of GPI-anchored proteins with q < 0.1 that are differential between CSF from Control individuals and ALS patients. N, neurons; O, oligodendroglial lineage; A, astrocytes; E, endothelial cells; MG, microglia. Cell specific expression profiles were derived from searches of brainrnaseq.org and proteinatlas.orgACHETHY1SEMA7ARGMANTNG1CA4RGMBNEGR1EFNA3RTN4RLSAMPCNTN1CDH13OMGCNTN4FCGR3BCNTFRRTN4RL1BCANRTN4RL2OPCMLGPC1NRN1CNTN3EFNA5GFRA2GPIHBP1CNTN6NCAM1
Genes (29): GPIHBP1 FCGR3B RTN4RL2 CA4 SEMA7A CNTN1 NTNG1 RTN4R EFNA5 LSAMP THY1 NEGR1 NRN1 CNTN6 OPCML GFRA2 EFNA3 RGMA BCAN GPC1 CNTN3 OMG CDH13 ACHE CNTN4 RGMB RTN4RL1 CNTFR NCAM1

Column: 40478_2022_1376_MOESM2_ESM.xlsx-Sheet1-Supplementary_Table_2_Patient_Demographics_for_samples_used_in_TMT_studies
Caption: File 1: Supplementary Table 1. CSF samples: CSF samples from 11 control individuals and **2**  Additional file 2. Supplementary Table 2: Patient Demographics for samples used in TMT studies
Genes (22): PSMA4 HNRNPA1 FIG4 UBQLN2 PSMA3 GLOD4 CCL2 PFN1 OPTN SIGMAR1 FUS ANG PSMA2 SPG11 SOD1 VAPB CHMP2B CCL8 ALS2 SETX TARDBP PSMB1

Column: 40478_2022_1376_MOESM3_ESM.xlsx-ManuscriptTable-Unnamed_1
Caption: system for more in-depth protein identification, followed by LC (liquid chromatography)-MS/MS analysis. We identified **3**  Additional file 3. Supplementary Table 3: List of differential GPI-anchored proteins detected between ALS and control CSF
Genes (78): NT5E BST1 RECK PLAUR NTNG1 GFRA1 CNTN1 ENPP6 BCAN CNTN4 RTN4RL1 GPIHBP1 LY6H EFNA1 CNTN2 PRNP RGMA MELTF CA4 THY1 ITLN1 NTNG2 RGMB GPC1 GPC5 NCAM1 DPEP2 MDGA2 CD177 FOLR2 OMG CD55 NTM SEMA7A LPL MDGA1 ART3 BST2 VNN1 GFRA3 EFNA5 PRND RTN4RL2 EFNA3 GPC4 CNTN3 IGSF21 ACHE MSLN CPM CDH13 OPCML CRIPTO RTN4R GAS1 FCGR3B LSAMP CNTFR CD48 NRN1L CNTN5 LYNX1 CNTN6 SMPDL3B CD14 NRN1 GFRA2 MMP17 LYPD6B NEGR1 SPRN TFPI LYPD1 CD109 ALPL GPC6 FOLR1 ULBP2

Column: 40478_2022_1376_MOESM1_ESM.xlsx-Sheet2-Supplementary_Table_1_Patient_demographics_for_postmortem_motor_cortex_samples
Caption: The demographics of postmortem samples used in this study are provided in Additional File **1**  Additional file 1. Supplementary Table 1: Patient Demographics for postmortem motor cortex samples
Genes (13): ANG SLC44A4 FUS TARDBP SOD1 SLC44A3 SPG11 SLC44A5 SLC44A2 ALS2 SETX SLC44A1 VAPB
